Paper: PMC8921558
Source: Rummagene, which extracts columns of genes from supplementary tables. Genes are given as human symbols even where the study used another organism, and not in the table's order.

Column: Table_2.csv--Gene; Table_6.xlsx-Sheet2-Gene; fonc-12-714338.nxml--Gene; Table_7.xlsx-Sheet_1-Gene
Caption: by Kaplan-Meier analysis. Filtering through the LASSO Cox model identified 14 prognostic ERGs ( **Table S2**)  The regression coefficient of each gene in the LASSO cox model  Click here for additional data file
Genes (13): ZSCAN20 USP28 GNG12 CDKN2C ARL3 PPM1L NRG3 RGR EIF2AK4 CUEDC2 SEMA4G TBPL1 RYR3
